Paper: PMC10539171
Source: Rummagene, which extracts columns of genes from supplementary tables. Genes are given as human symbols even where the study used another organism, and not in the table's order.

Column: 41375_2023_1995_MOESM4_ESM.xlsx-Subcohort_comparisons-Unnamed_5
Caption: patterns of lFL stages I and II did not show any difference (Supplementary Table **S3**)  Supplementary Table S3
Genes (37): BCR KIR3DL1 BCL2 MUC4 BTG1 IRF8 GBP7 TNFRSF14 EZH2 PCLO ANKRD30BL TTN POU2AF1 CREBBP KMT2D MUC19 PIM1 IGLL5 SGK1 USH2A MAP7D1 FOXO1 FLG POU2F2 ARID1A EP300 CCDC40 STAT6 BCL7A MUC22 MAGEC1 SOCS1 H1-4 ABL2 ACTB MUC16 MEF2B

Column: 41375_2023_1995_MOESM8_ESM.xlsx-CNAs-Unnamed_28
Caption: SCNA in lFL and 1252 SCNA in sFL were identified (Supplementary Tables S6 and **S7**)  Supplementary Table S7
Genes (57): ELN PCM1 SMAD2 KDM5A EIF4A2 LPP NSD2 CREB1 CDKN2A CNTRL HIF1A IGK BTG1 FANCA EBF1 FLI1 RAD51B MAX ITK TENT5C TGFBR2 ARHGEF10L CCND1 FOXO1 ETV6 KCNJ5 WIF1 AKT2 CAMTA1 CHD2 NCOA1 FHIT MDM4 ERBB2 FOXP1 CLTC AFDN TCL1A BIRC3 IGH SETD2 CDK4 YWHAE PTPRC HERPUD1 CARS1 IGL IL21R CBLB STK11 REL BCL2 AXIN1 SKI IKZF1 MALT1 CXCR4

Column: 41375_2023_1995_MOESM8_ESM.xlsx-COSMIC_Cancer_Census-GeneSymbol
Caption: SCNA in lFL and 1252 SCNA in sFL were identified (Supplementary Tables S6 and **S7**)  Supplementary Table S7
Genes (74): IGH ITK TRD CARS1 TCL1A N4BP2 CXCR4 BCLAF1 CLTC WIF1 AXIN1 TNFAIP3 TCF7L2 SKI AFDN IGL NCOA1 KDM5A TRA PTPRC SETD2 TRAF7 BTG1 CDKN2A NTHL1 ELN TSC2 CIITA SMAD2 FHIT PCM1 KCNJ5 YWHAE LPP RHOH MALT1 FANCA RMI2 TGFBR2 SNX29 IL21R ERBB2 ETV6 BCL2 CHD2 CCND1 HIF1A REL BIRC3 IGK RAD51B MAX AKT2 HERPUD1 FOXP1 MDM4 IKZF1 CNTRL CDK4 NSD2 STK11 EIF4A2 CREB1 FLI1 VTI1A TENT5C ECT2L CBLB EBF1 CAMTA1 FOXO1 TNFRSF17 SOCS1 ARHGEF10L

Column: 41375_2023_1995_MOESM8_ESM.xlsx-COSMIC_Cancer_Census-TranslocationPartner
Caption: SCNA in lFL and 1252 SCNA in sFL were identified (Supplementary Tables S6 and **S7**)  Supplementary Table S7
Genes (21): KMT2A PAX3 CIITA TRA BCL6 EWSR1 FGFR1 TCF7L2 BIRC3 NUP98 ALK MALT1 IGH SYK ERG IL2 VTI1A HMGA2 WWTR1 MYC PAX5
